Gene lists read by software from the paper's tables and supplementary files (Rummagene). Names were converted to human gene symbols, whatever the organism studied; row order is not kept.

Genes (7): APC, CD68, GFAP, MBP, MSRA, NTM, TRPV2
Column: ijms-23-03617.nxml--Primary_Antibody

Paper: PMC8999035
